Paper: PMC9471261
Source: Rummagene, which extracts columns of genes from supplementary tables. Genes are given as human symbols even where the study used another organism, and not in the table's order.

Column: fgene-13-950136.nxml--Gene_symbol
Caption: The symbols, abbreviations and functions of the hub genes are listed in **Table 3**  10 hub genes and their functionsIL1BCXCL8CXCL10CXCL1CXCL2CXCL5ICAM1IL1RNTIMP1MMP3
Genes (10): CXCL2, CXCL8, CXCL10, CXCL1, TIMP1, MMP3, ICAM1, CXCL5, IL1RN, IL1B
